Paper: PMC6315915
Source: Rummagene, which extracts columns of genes from supplementary tables. Genes are given as human symbols even where the study used another organism, and not in the table's order.

Column: genes-09-00593-s001.xlsx-Table_S1-Unnamed_4; genes-09-00593-s001.xlsx-Table_S4-Unnamed_2
Caption: Click here for additional data file
Genes (74): ACTB, ADRB2, AGER, APOE, APP, ATP1A3, BAG2, BIN1, BRSK1, BRSK2, CACNA1A, CALCR, CD36, CDK5, CHRNA7, CLU, DCTN1, DYRK1A, EP300, EPHA4, EPHB2, FCGR2B, FPR2, FYN, FZD4, FZD5, GRIA1, GRIA2, GRIA3, GRIA4, GRIN1, GRIN2A, GRIN2B, GSK3A, GSK3B, HDAC6, HSP90AB1, HSPG2, INSR, ITGAM, ITGB2, LDLR, LGMN, LILRB2, LRP1, MAP1A, MAP2, MAPT, MARCO, MARK1, MARK2, MARK3, MARK4, MSR1, NGFR, NLGN1, PGRMC1, PICALM, PIN1, PPP2CA, PPP2CB, PPP5C, PRKAA1, PRNP, RAMP3, ROCK1, ROCK2, SCARB2, STUB1, TAOK1, TAOK2, TLR2, TTBK1, TTBK2

Column: genes-09-00593-s001.xlsx-Tables_S3_A_-_D-Unnamed_2
Caption: Click here for additional data file
Genes (292): AARS1, ABL1, ACTB, ADM, ADRB2, AGAP2, AGER, AKT1, ANK3, AP2A1, AP2A2, AP2B1, AP2M1, AP2S1, APBB1, APOA1, APOE, APP, ARC, ARID1A, ATP1A3, BACE1, BAG1, BAG2, BAG5, BAX, BCL2L11, BECN1, BICD1, BICD2, BIN1, BRSK1, BRSK2, C3, CACNA1A, CACNA1B, CACNA2D1, CACNB1, CALCA, CALCR, CAPN1, CAST, CD36, CDC25C, CDK2, CDK5, CDK5R1, CDK5R2, CDK5RAP1, CFL1, CFTR, CHMP2A, CHMP7, CHRNA3, CHRNA7, CHRNB2, CKAP5, CLTA, CLTB, CLTC, CLTCL1, CLU, CREBBP, CRKL, CRYAB, CSNK2A1, CSNK2A2, CSNK2B, CTNNB1, CX3CL1, DBN1, DCTN1, DCTN2, DISC1, DKK1, DLG2, DLG3, DLG4, DNAJB2, DVL1, DVL2, DVL3, DYRK1A, EFNA1, EFNA3, EFNB2, EFNB3, EGR1, EIF2S1, ELAVL1, EP300, EPHA4, EPHB2, FASTKD4, FBXW7, FCGR2B, FGF2, FOS, FPR1, FPR2, FYN, FZD1, FZD4, FZD5, FZD6, G3BP1, GBA1, GDNF, GNB3, GRIA1, GRIA2, GRIA3, GRIA4, GRIN1, GRIN2A, GRIN2B, GRIN2C, GRIN2D, GRIP1, GRM5, GSK3A, GSK3B, HDAC6, HNRNPK, HSP90AA1, HSP90AB1, HSPA8, HSPBP1, HSPG2, HTT, IAPP, IDE, IGF1, IGF1R, IL10, IL1B, INS, INSR, IPO5, IPO7, IST1, ITGA2, ITGAM, ITGB1, ITGB2, KIF1A, KIF1C, KIF2A, KIF2B, KIF2C, KIF5A, KIF5B, KIF5C, KIR3DL1, KPNB1, LCP1, LDLR, LEMD2, LGMN, LILRB1, LILRB2, LILRB3, LMNA, LRP1, LRP2, LRP8, LRPAP1, LYN, MAP1A, MAP1B, MAP2, MAP4, MAP7, MAP9, MAPK1, MAPK8, MAPRE1, MAPRE3, MAPT, MARCO, MARK1, MARK2, MARK3, MARK4, MME, MOB1A, MSR1, MTOR, MYD88, NAB2, NCAM1, NEFH, NFASC, NGF, NGFR, NLGN1, NLGN2, NLGN3, NLGN4X, NLGN4Y, NOX4, NR3C1, NRP1, NRXN1, NTRK1, ODF2, OPHN1, OVOL2, P3H1, PGRMC1, PHB2, PICALM, PIN1, POU4F1, POU4F2, PPP1CA, PPP2CA, PPP2CB, PPP5C, PRKAA1, PRKAA2, PRKACA, PRKAR2A, PRKAR2B, PRKCA, PRNP, PSEN1, PSMA3, PSMD1, PTK2B, RAB11B, RAB5A, RAMP1, RAMP2, RAMP3, RHOA, RICTOR, ROCK1, ROCK2, RPS6KA3, RTN4, S100A9, SCARB1, SCARB2, SEMA3A, SEMA3B, SERPINE1, SERPINI1, SET, SF3B3, SIRT1, SLC6A2, SMAD2, SMAD3, SNAP25, SNCA, SORL1, SP1, SP3, SPAST, SPRED1, SPTBN4, SQSTM1, SRC, SRSF2, STUB1, SYK, SYN1, SYT1, TAC1, TAOK1, TAOK2, TESK1, TIA1, TICAM1, TLR1, TLR2, TLR4, TLR6, TP53, TRIM46, TRIM67, TTBK1, TTBK2, TUBA4A, TUBB3, TUBG1, VLDLR, VPS4A, WNT5A, WNT7A, YWHAZ

Column: genes-09-00593-s001.xlsx-Tables_S3_A_-_D-Unnamed_17
Caption: Click here for additional data file
Genes (246): AARS1, ABL1, ACTB, ADM, ADRB2, AGAP2, AGER, AKT1, AP2A1, AP2A2, AP2B1, AP2M1, AP2S1, APBB1, APOA1, APOE, APP, ARC, ARID1A, ATP1A3, BACE1, BAG1, BAG2, BAG5, BAX, BCL2L11, BECN1, BICD1, BICD2, BIN1, BRSK1, BRSK2, C3, CACNA1A, CACNA1B, CACNA2D1, CACNB1, CALCA, CALCR, CAPN1, CAST, CD36, CDC25C, CDK2, CDK5, CDK5R1, CDK5R2, CDK5RAP1, CFL1, CFTR, CHMP2A, CHMP7, CHRNA7, CKAP5, CLTA, CLTB, CLTC, CLTCL1, CLU, CREBBP, CRKL, CRYAB, CSNK2A1, CSNK2A2, CSNK2B, CTNNB1, DBN1, DCTN1, DCTN2, DKK1, DLG3, DLG4, DNAJB2, DVL1, DVL2, DVL3, DYRK1A, EFNA1, EFNA3, EFNB2, EP300, EPHA4, EPHB2, FASTKD4, FBXW7, FCGR2B, FPR2, FYN, FZD4, FZD5, FZD6, GBA1, GDNF, GNB3, GRIA2, GRIA4, GRIN1, GRIN2A, GRIN2B, GRIN2C, GRIN2D, GRM5, GSK3A, GSK3B, HDAC6, HSP90AA1, HSP90AB1, HSPA8, HSPBP1, HSPG2, HTT, IAPP, IDE, IGF1, IGF1R, IL10, INS, INSR, IPO5, IPO7, IST1, ITGA2, ITGAM, ITGB1, ITGB2, KIF2A, KIF2B, KIF2C, KIF5B, KIR3DL1, LCP1, LDLR, LEMD2, LGMN, LILRB1, LILRB2, LILRB3, LMNA, LRP1, LRP2, LRP8, LRPAP1, LYN, MAP1A, MAP1B, MAP2, MAPK1, MAPK8, MAPRE1, MAPRE3, MAPT, MARCO, MARK1, MARK2, MARK3, MARK4, MOB1A, MSR1, MTOR, NEFH, NGF, NGFR, NLGN1, NLGN2, NLGN3, NLGN4X, NLGN4Y, NOX4, NR3C1, NRP1, NRXN1, NTRK1, ODF2, OPHN1, OVOL2, PGRMC1, PHB2, PICALM, PIN1, PPP1CA, PPP2CA, PPP2CB, PPP5C, PRKAA1, PRKAA2, PRKACA, PRKAR2A, PRKAR2B, PRKCA, PRNP, PSEN1, PSMA3, PSMD1, PTK2B, RAB11B, RAB5A, RAMP1, RAMP2, RAMP3, RHOA, RICTOR, ROCK1, ROCK2, RPS6KA3, RTN4, SCARB1, SCARB2, SEMA3A, SEMA3B, SERPINE1, SET, SF3B3, SIRT1, SLC6A2, SMAD2, SMAD3, SNAP25, SNCA, SORL1, SP1, SP3, SPAST, SPRED1, SRC, SRSF2, STUB1, SYK, SYN1, SYT1, TAC1, TAOK1, TAOK2, TESK1, TLR1, TLR2, TLR4, TLR6, TTBK1, TTBK2, TUBA4A, TUBG1, VLDLR, VPS4A, WNT5A, WNT7A, YWHAZ

Column: genes-09-00593-s001.xlsx-Table_S5-Unnamed_2
Caption: Click here for additional data file
Genes (73): ACTB, ADRB2, AGER, APOE, APP, ATP1A3, BAG2, BIN1, BRSK1, BRSK2, CACNA1A, CALCR, CD36, CDK5, CHRNA7, CLU, DCTN1, DYRK1A, EP300, EPHA4, EPHB2, FCGR2B, FPR2, FYN, FZD4, FZD5, GRIA1, GRIA2, GRIA3, GRIA4, GRIN1, GRIN2A, GRIN2B, GSK3A, GSK3B, HDAC6, HSP90AB1, HSPG2, INSR, ITGAM, ITGB2, LDLR, LGMN, LILRB2, LRP1, MAP1A, MAP2, MAPT, MARCO, MARK1, MARK2, MARK3, MARK4, MSR1, NGFR, NLGN1, PGRMC1, PICALM, PIN1, PPP2CA, PPP2CB, PPP5C, PRKAA1, PRNP, RAMP3, ROCK1, ROCK2, STUB1, TAOK1, TAOK2, TLR2, TTBK1, TTBK2

Column: genes-09-00593-s001.xlsx-Table_S8-Unnamed_2
Caption: Click here for additional data file
Genes (10): CLU, DCTN1, FYN, GSK3A, GSK3B, HSP90AB1, HSPG2, PIN1, PPP2CA, ROCK2
